Paper: PMC5795830
Gene lists read by software from the paper's tables and supplementary files (Rummagene). Names were converted to human gene symbols, whatever the organism studied; row order is not kept.

Column: 12885_2018_Article_4044.nxml--Lymphocyte_Subsets_n_20; 12885_2018_Article_4044.nxml--Lymphocyte_Subsets
Caption: (14.3%) (p = 0.003). A similar profile was seen with the Th1 cytokine, IFN-ϒ (**7**)  Expression of Cytokines (Th1, Th2 and Th17), IDO(a), PD-L1(b)and VEGF(c) in ALNs(d) in Women with LLABCs(e)Undergoing NAC(f)IL-1Metastatic ALNs (n = 7)IL-2IL-4IL-10IL-17IDO(g)PD-L1IFN-γTGF-β(g)VEGF
Genes (5): NCAM1 CD8A FOXP3 CTLA4 CD4

Column: 12885_2018_Article_4044.nxml--
Genes (8): IL17A IDO1 IL4 CD274 IL1B IL10 VEGFA IL2
